Paper: PMC7487783
Source: Rummagene, which extracts columns of genes from supplementary tables. Genes are given as human symbols even where the study used another organism, and not in the table's order.

Column: mmc2.xlsx-Sheet1-Unnamed_2
Caption: See also Figure S5 and **Tables S1**  Table S1Downregulated Genes in the Donato-CTC Signature, Related to Figure 3
Genes (6): POLR2J2, PGGT1B, VPS13D, CCDC9, SNAPC3, TMEM125

Column: mmc3.xlsx-Sheet1-Unnamed_2
Caption: See also Figure S5 and Tables S1, **S2**  Table S2Upregulated Genes in the Donato-CTC Signature, Related to Figure 3
Genes (25): ZNF771, MLLT3, FAM13A, IKZF2, CLCN2, EPHX2, HIF1A, GDF15, IRS1, VEGFA, LIPT1, MACC1, P4HA1, BIVM, UBALD1, PLD6, ABCC5, ZBTB43, POFUT1, CTSS, PPP1R3E, CCNG2, LRIG2, PIK3C2B, NIPAL1
